Paper: PMC10216365
Gene lists read by software from the paper's tables and supplementary files (Rummagene). Names were converted to human gene symbols, whatever the organism studied; row order is not kept.

Column: biomedicines-11-01494.nxml--Unnamed_0; biomedicines-11-01494.nxml--Variable
Caption: difference and relative change from the baseline in percentages. SBP data are reported in **Table 4**  Pooled changes induced by beta-blockers in cardiovascular and haemodynamic variables for females and malesSBP%DBPMAPHRCOLVEFLVM
Genes (5): HR, AQP1, SGSM3, MLC1, DBP
